Paper: PMC13772343 (part 4 of 5)
Source: Rummagene, which extracts columns of genes from supplementary tables. Genes are given as human symbols even where the study used another organism, and not in the table's order.

Column: 13059_2026_4247_MOESM2_ESM.xlsx-Table_S82-Table_S82_Candidate_genes_under_recent_positive_selection_in_Pan_that_are_shared_within_species
Genes (1825): DLC1, GPR37, ATP6V1E2, EXOC2, GALNT18, ILF3, C2CD3, DDX10, ROBO2, RPH3A, IL33, KCNH1, ASTN2, MRPL21, NGEF, ANK3, AUTS2, GALNTL6, ERC1, MERTK, XPO6, NIPBL, LRIG3, DCPH1, SLC25A26, STARD13, ABCA8, CNTNAP4, RPGRIP1, RP1L1, ANKRD10, ARHGAP44, CEP70, ARID2, BDH1, SMC1B, APBB1IP, RNF220, TYW1, TJP1, CACNA2D1, TMCO5A, SHOC1, UMAD1, PAN3, WNK1, CTTNBP2NL, FBXO8, IL21R, TMTC1, KLHL1, SMARCC1, ZNF680, SCNN1G, NSD1, AGRN, STN1, GRK3, ACBD6, TCERG1, SF3B3, LHPP, MANSC1, ZNF407, TP73, KATNIP, TEAD4, BTBD9, MMP26, PSTPIP2, DPP6, PARVB, KATNAL2, ADGRL2, NDST3, PDZRN4, WHAMM, SORBS1, ATE1, MCTP1, B3GALT1, ABCG8, SPG11, RNF38, ILDR1, CCND3, TNRC6C, NSUN6, SMCR8, TMEM232, OSTF1, TMPRSS15, POGLUT2, COL28A1, GABRB1, TLK2, DDX1, USP48, WARS1, TATDN2, FLACC1, PID1, CALD1, MLKL, TMEM163, XKR6, GLT1D1, DNER, PATJ, TMEM239, APP, AP2A2, EBF3, DNAH12, TNN, AGR2, RBM4, GVQW3, CYFIP1, DIP2A, DAB1, TBC1D20, CRMP1, EML1, ARHGAP30, EPB41L2, VPS13D, ASTN1, ATF7IP, TMEM108, TET3, CA8, AGPS, AK7, SPINT2, TNRC6B, SCAMP5, SCD5, SIPA1L3, TMEM26, ARID3A, NWD2, MYO3A, FAF1, RIPOR2, NECTIN2, UXS1, UBE2V2, GLIS3, FAM178B, TAP2, LYPD6B, CDH19, OCA2, CTNND2, SMARCA2, PPM1H, LARGE1, LRRC4B, RCAN2, EIF4G3, DENND2C, HK1, TTC19, KDM4C, TM4SF4, EVC2, REV3L, OR10G8, DPAGT1, USP36, MSI2, RAD51B, CDK5RAP2, RNF150, FYCO1, RABL6, BASP1, CNTN1, DDX60L, RTN4R, DMXL2, NCKAP5, CORIN, ENPP2, IFT57, CREB3L1, GABRG3, R3HDM1, TLE6, AGBL4, KIAA0232, IFT43, MUC12, CSMD1, IQCH, CHST11, TOM1L2, ATP9B, RAD9B, KIAA2012, MYO9B, LAMP3, GRIA1, PBX3, NXPH1, TPD52, PCED1B, PPP2R5C, FANCC, BEND7, RBX1, PDE1A, USP47, FA2H, GLI1, CFAP70, UVRAG, STAU2, CCDC62, IL17REL, MKI67, RCSD1, MYB, FBF1, CYP3A43, HEPHL1, LIPC, CERS6, ZNF699, KSR2, SPECC1, SUMF1, COMMD10, WDPCP, MRNIP, SOS2, CMBL, AJAP1, PSD2, ARHGAP32, PARD3B, SMARCD3, MYL1, COL6A5, KCNAB1, AGO2, CNTNAP2, FDFT1, SCAPER, SBNO1, SCUBE2, TEF, PHF3, PDSS2, AMBP, SOSTDC1, NAB1, YBX1, SEC14L1, ADK, MTA3, JAK1, NR4A1, MYO16, SLC35F4, GLP1R, ELP4, COL18A1, DMRT1, HSPA4L, MGAT1, CD46, AMZ1, VPREB1, GID4, ADAMTS12, SLC47A1, SIDT1, MS4A2, TRAPPC9, B3GAT1, CTNNA3, TRIM71, RHOBTB3, ASXL3, ZFYVE28, B4GALNT3, DLL4, IL1RAP, VCAN, BBS12, POLR3E, PDE10A, CYP19A1, DIP2B, SH3TC2, CNOT6, SINHCAF, IARS1, TC2N, PCP4, PRKAG2, MIER2, MAN1A2, TRIM2, SH2B3, ADGRB3, IGFBP7, TMCO4, GAD2, ZNF738, NAV3, GRHL2, PLAAT3, HCN1, ALX4, VPS53, ESYT2, SCMH1, NPHS1, GABRA5, ZFC3H1, GALNT17, PPARGC1A, REEP1, KHDRBS3, FAT3, ANKRD55, KMO, GPRIN3, ALK, ELAVL2, FAM193A, ID3, NEBL, SLC39A11, SLC5A8, ZCCHC24, IRAK2, LRP2, FER, PDZD7, SEPTIN9, MGAM2, LRRK1, SYNPO, JAKMIP1, RAP1B, EPB41L5, LONRF2, MRGPRX4, DPF3, RASEF, ZHX2, N4BP2, NAV2, PTP4A3, ANKRD13A, NACC2, ENTREP2, CHD8, CUEDC1, PINX1, PTPRO, DRC9, ANKS1B, TMIGD2, EEPD1, DNAH14, ARIH1, IARS2, WDR70, ASAP2, NID1, RBFOX1, STK3, PRKDC, R3HCC1L, LMF1, PCDH7, CAPZB, HECTD4, PRDM11, GNG11, A1CF, SCOC, EFCAB6, MTHFD1L, MYBPC1, TYRO3, RHBDL2, PSMD14, ARID1B, SLC44A5, CLASP1, TAOK1, ADCY3, EYS, SUSD1, ATAD5, SMG5, ELP3, HECW1, USP43, NELL2, ESR1, TMEM268, DPP4, VWC2L, USH1C, GFI1B, ATXN1, RUNX2, CES5A, YAP1, GDI2, PTGFRN, NEK1, TAOK3, PRIM2, PCDH9, INPP5D, USP32, VRK2, LMOD3, PTPN9, PDZD2, NLGN1, ATG5, CDON, TBCE, SUGT1, SREK1IP1, CHN1, CADPS2, CCT6B, TMEM255B, SENP6, STARD6, PRTG, POLN, NRG3, CA10, IQCM, HERC2, TCAF2, CDCA7L, CD58, ROBO1, RALA, SERINC1, PITPNC1, CARD11, RSL1D1, PARVA, VPS4A, IDO2, FEZ1, ETV6, KIF6, GYPC, NOCT, PLCB1, PLXNA4, GBGT1, CPXM2, ABCB1, CAPRIN2, TGFBR3, C7, H4C11, RGS12, RIMBP2, PCSK6, SNTG2, GTF2IRD1, SLC9D1, TBX1, IGF2BP3, UBXN7, LRRC7, F13A1, TMC7, SULF1, FHIT, ZNF462, PRMT7, TSPAN2, THSD7A, ARHGAP31, XCR1, TOX, SLCO4C1, GATAD2A, MYO3B, KCTD3, LRSAM1, CACNB2, RNF111, TBC1D9, FAM89A, PSME4, LMX1A, POLE4, AMBRA1, STOX2, TXNDC2, DENND2B, CYP7B1, RNF130, ADGRG5, ZFP2, GLG1, C12orf75, ANO4, IL18R1, TIAM1, LRRFIP1, SNX29, PTGER3, IL36B, NOL4, TENM2, SVIL, NELL1, PAK2, TMTC4, GRIK1, STAM2, EXOC4, VSIG8, SUN5, FAM184A, TCF7L2, PPFIBP2, AMPH, CADPS, STAMBP, ADD2, FILIP1, SETBP1, SH3D19, DNAH9, CACNA1A, TTC7B, BCAS4, LRRC4C, EIF4H, SCN7A, MRPS23, TNS3, CDC14A, NOL10, PRKN, CCDC3, FRMPD2, SLC18A1, DISP1, BTN3A3, DLGAP1, SLC23A2, DPYD, CD22, AOPEP, HACE1, ITPR2, RTN4RL1, NEDD4L, CD6, KIAA1217, UPP2, KCNK13, JHY, ATP6V0A4, ABCA13, ZNF827, TCERG1L, MLLT3, SLC1A2, OPCML, SPMIP7, UBE2Q2, NFIB, BCL2L11, FAM135B, VGLL4, MB21D2, ADARB2, SLC6A5, CBL, PHACTR1, SLF2, PLGRKT, KRIT1, MECOM, NRXN3, DEFB126, INPP4B, NRP1, PADI1, PIGL, SLC9A9, LINGO2, CMIP, MORF4L1, FGF12, MAPKAP1, ZNF469, SULT1C3, SNTB2, FBXO45, CFAP92, GULP1, HSD17B11, SAMD12, TTC29, CDH13, PTPN14, DLGAP2, CFAP299, VTA1, LYZL1, GRIK3, NRXN1, CRB1, AASS, RPA1, SPON2, ROR1, GNAQ, PDE11A, PCDH15, USP24, ADGRA3, BPTF, RIMS2, ZMYM2, DAAM1, SAFB2, COXFA4L3, GUCY1A2, SLFN14, LINGO1, PYGO1, IQCN, TRPM8, TBC1D5, RAB21, DST, HDGFL2, COQ5, LOXHD1, SPON1, ETFA, FGFR2, GMDS, BMPR1B, IGSF11, ZNF7, NMT2, HS3ST2, VPS54, SWAP70, RALGAPA1, CRPPA, PRKCE, RFX3, CABCOCO1, GFOD2, BNC2, MYOM2, TAFA5, ZC3H11A, RBFOX3, ACSL5, CDKAL1, NTM, SCN8A, SDK1, NCOR2, PKD2, TBXAS1, JAZF1, SCIN, RERG, ENOX1, KMT2C, CYP39A1, ABTB3, WWOX, PARP8, SBF2, PADI4, DCDC1, LDLRAD4, TRPC4, CDH10, CHL1, GPR39, CFAP221, SLC25A24, DBF4B, ATG4C, KCNQ2, ZNF385C, FUT9, SLC4A10, SH3BP2, LUC7L3, FHOD3, SPOCK1, MND1, MAGI1, ARHGEF40, CD34, UBR3, PCCA, TADA1, IL1R1, PRR16, SLC19A3, TRPM3, TSC1, SRL, PFKFB3, GRM1, HSPA1B, LMO7, SLCO2A1, FBN2, TOGARAM2, CNTLN, CFHR2, MIDEAS, TSHZ2, SLC25A48, PTBP3, GPC5, CHRM3, ASCC3, ASIC2, SPATA13, CORO2A, LRMDA, GRAMD1B, CFAP52, GABBR2, IQSEC1, CAP2, EDIL3, STXBP5L, LRRC31, ZNF679, ARHGAP26, DPM3, PROSER2, DPH6, KCMF1, FOXP1, ST6GALNAC3, THSD4, ESRRG, TMPRSS11A, SNX13, LGALS8, GPATCH2, NUP37, ZSCAN1, ZNF544, MAML2, CDK14, MPPED1, TACC2, DENND1A, ZNF148, RUFY2, C18orf54, VWA3B, ATRN, MAB21L3, MFHAS1, SLC12A8, ATM, GOLM2, HS3ST4, HDAC5, LUZP2, PHOSPHO2-KLHL23, DOCK8, FGF9, COL22A1, PHLPP1, MSMB, MAST2, MSR1, RGS6, MYO1E, MKX, GNA14, PGAP1, BCAS3, ZNF766, MED24, KALRN, MTA1, FOXN3, ANKRD17, ATXN7, ITGA11, HELQ, GSN, CREBBP, MAN1C1, DCHS2, ERBB4, STYXL1, CCN4, FLT1, CIPC, DOK5, AGGF1, PNO1, PPP2R2B, DIPK1A, ZNF268, WDR64, MMAA, BRINP1, GRB10, MYOZ3, AGAP1, ICA1, SNX24, TADA2B, PDE9A, ABCC4, NEURL1B, ZFP41, ULK2, ATRNL1, ACOX2, MICU2, PHACTR3, SPMIP2, CDS2, DDHD1, COL11A1, DEPTOR, TMEM123, CSGALNACT1, CFAP45, GINS4, DDI2, SPRED2, CRYL1, SMARCAD1, ATP2B2, CKAP2L, SLC33A1, ZNF562, GRM3, SVOP, KCNIP4, XXYLT1, TBC1D26, KAZN, PRX, CSGALNACT2, GLIS1, FTO, NEDD4, LHFPL6, PRTFDC1, HTR2A, PHF14, ZNF585B, UBR2, LHFPL3, CENPP, BCL7A, RNF213, ANO2, GFOD1, AKAP9, PCSK2, PTPRN2, ME3, CCNY, ADGRG7, SOX6, C19orf38, THAP4, UNC5D, FBXL17, HDHD2, MRTFA, RIMS1, MAB21L4, EPHA6, CLASP2, USP49, STYK1, AP1M1, SLC9B1, EXT1, GALNT2, CSMD3, KIF18B, CYP4F8, CAMK1D, STX18, TSPEAR, SMYD3, SHROOM3, KLHDC1, SRCIN1, ERICH6B, PLCZ1, ZNF383, DYNC2H1, STIM1, ADGRG1, ZFHX3, SGCD, TMEM52B, HIPK3, PSMA8, ZNF10, SCP2, CCSER1, YARS1, CR1L, MYO1D, PAG1, GFRAL, NPAS3, PLD5, PLXNA2, RYR3, LPP, HNRNPC, SLC2A5, COL14A1, DNAI2, SRPK2, PHF19, ESRP2, OPRD1, CR1, CADM4, QTMAN, SEMA4F, IPO11, KIAA1328, DLG2, PIGX, TMEM253, SYT14, RARB, FAM171A1, PTDSS1, BRF1, WDR62, KLHDC4, PLCXD3, HOOK3, HS6ST3, MYO10, CDK19, GALNT11, EML6, AHCYL1, GALNT13, FBN3, DGKZ, COPA, LGR6, BPIFB2, ARHGAP42, PMS2, NEB, COL23A1, ZBTB11, SCML4, EFCAB13, CELSR1, ZNF862, CLSTN2, KNL1, CARD10, GRM7, LRRC69, SRP54, DEPDC5, SEC63, KYAT3, AGBL1, CSTPP1, LANCL2, NRG2, TENM3, PIK3C2G, DHX57, SLC10A7, EDC3, MYO5B, CADM2, PSMA2, PKNOX2, MUC17, TBC1D22A, IL22RA2, INPP5B, CREB5, SLC35F3, PARD3, MLANA, BBS9, DSCAM, SH3RF3, NCOA3, NTN4, ODAD2, POC5, ZNF26, STPG2, WDR53, GAB2, CELF4, AKAP13, GPR157, ZNF778, ANKRD33B, TANC2, DYM, ZNF879, CAMKMT, CHN2, CRADD, MARCHF11, ARMH4, SLC5A12, RIC3, TEX22, AFG2A, TEP1, SV2C, CNTN5, CTNS, SLIT3, B4GALT5, SHPRH, BMERB1, RPS6KA2, PKP2, COL24A1, TUSC3, LCP1, POLH, SPAG16, FRMD4B, CDH22, SAMD3, KLK2, NTAQ1, SMG6, FBXW11, PTPRR, PTP4A1, ST3GAL2, TPK1, CHST15, DPT, GTPBP10, CUX1, PHKB, ZBTB20, STIM2, CAMTA1, IGSF10, KIAA0825, CPNE4, AXDND1, OR52K1, NCALD, SMARCA5, CDH4, FMN2, HRH1, SLC6A6, GLI3, PLS1, STK33, TG, MCCC1, PRKCB, IKZF1, PXDN, SEMA5A, LPAR3, AKAP19, ZBTB41, XIRP2, ULK4, SYNE2, SND1, PROS1, ITSN2, NR6A1, BTRC, RSRP1, MGAT5, IMPG2, NLRP14, GTF3A, TENT2, TUBA1C, GRIN2A, PTPRT, DTNBP1, CTBP1, CACNA2D3, IRF2, ANO5, ADORA2B, GRID2, MAML3, CACNA2D4, IGF1R, MROH8, CBLIF, KAT2B, NME7, UTRN, ETNK1, NSMCE2, MAGI2, CCDC7, EPB41, TAFA1, CTNNA2, CHODL, EVI5, GLB1, KCND2, PIP5K1B, PASK, HPSE2, ZCCHC14, RAMP2, HIVEP3, CNGB3, NRG1, NUDCD3, SRRM3, ARHGAP12, TLL1, CCDC117, C1QTNF9, CASQ2, SIN3A, VPS13C, CCP110, FGD4, TTLL5, PIP4K2A, EHBP1, GDA, NTN1, SP1, DIP2C, SDHA, AFAP1, APBB2, WDR27, MGAT4C, OPA1, ZNF727, SDAD1, RAB3GAP2, GET4, PAX5, SORBS2, LRRC8B, MIPEP, ITPR1, TSPAN18, FARP1, MAPKBP1, PADI3, DOCK2, TGFB2, KIAA1671, THRB, TBCK, SERGEF, DNAJC25-GNG10, LARP4B, ARHGEF4, DNAH7, HNRNPD, BEND6, USP37, LRP1B, ADAR, MCC, FRK, MARCHF1, MYH14, CDH12, AGMO, TMEM233, DNAH8, GPC6, BCR, TRPM1, WHR1, CUL5, FAM78B, PDE4D, SNPH, FAM20B, RNF157, TLK1, MED12L, NAA11, RABGAP1, KY, C14orf132, MALRD1, MROH5, ZNF701, DGKB, NCOR1, RTKN2, PIAS1, DLG5, TRIQK, CYTH3, NCAM2, TXNRD1, CCDC88C, AGBL2, TMEM182, LRRC43, TCAF1, PIWIL3, CRACDL, CDH18, PCGF5, THSD7B, KMT2A, PLEKHH2, PLD1, GRM4, CCBE1, LRIG1, ASB3, ALMS1, KIF16B, UTS2B, PRKCA, EBF1, DCC, ZMYND11, FBXW4, SERPINF2, SUN1, CLDN10, USP3, DOK6, GSG1L, SPEF2, GBE1, DGLUCY, OTOGL, TBC1D1, RALYL, ZNF536, HDAC1, MDGA2, SNCA, MALL, VAV1, ZC3H11D, PHF21B, RAB2A, PPP3CB, EPHB1, ZNF215, MARCHF6, PLOD3, PIEZO2, NALF1, THOP1, ZNF484, ERC2, RFTN1, CARMIL1, CCDC175, L3MBTL4, FRMD4A, INO80, RNF20, PLAGL1, NMBR, TENM4, KCNJ6, CNBD1, NOL11, MESD, NRP2, GREB1L, SLC2A12, SLC24A3, PDGFD, EIF4B, SYNE1, PIKFYVE, EVL, KARS1, ST6GAL2, ATP8B1, FKBP5, RHOF, SAE1, ZNF385B, PRKAR1A, ARNT2, OR5C1, MARK2, BSDC1, TSNARE1, SLC7A13, SLC15A1, TBX15, ZNF500, PALS1, PPFIA3, RAPGEF2, KCNQ3, PRKG1, RAE1, ARHGEF3, COL4A2, ABRAXAS1, PPP2R2C, HMCN2, KLHL42, SPMAP2L, AOX1, ESPL1, SPTLC2, BCL2L14, PTPRM, ABR, HHAT, ACTA2, DOCK1, GXYLT2, SKOR2, IL34, SRGAP3, ADD3, ACAD9, ATF6, CNTN6, ERG, RNGTT, FARS2, TMT1A, CLPX, EPHB2, XKR4, NEK5, BOLA3, KCNH8, CFAP20DC, NKAIN2, PDCD4, ZFAND4, ELF1, ACAP2, PALM2AKAP2, VPS13B, COX20, TFDP1, ZNF174, TMC2, ACOXL, GAS7, OTOA, CACNA1C, HTT, LAMB1, CRIM1, PHF21A, TNFRSF1B, TBC1D10A, FAM227A, PTCH2, PDZRN3, C8orf34, SFMBT2, USP45, WWC1, ZRANB1, FMN1, ATP13A4, PMP22, DACH1, CTIF, POU2F2, PLSCR2, NFIA, MAP3K12, ZSWIM7, SPTBN4, CCDC187, CMTM7, MICU1, TNR, ANKIB1, CCDC138, CRYBG1, RHOBTB1, CLYBL, ANO3, CPT1A, ADAMTS7, ARL15, SLC22A1, CENPW, SLCO1B3-SLCO1B7, PLCE1, KCNK17, MCM10, KLRF1, TACC1, HRH2, SPATS2, SUGCT, STARD9, JMJD1C, GRIK4, AFF3, KCNMA1, ACYP2, COL25A1, PRICKLE1, EAPP, DCAF1, MAP3K9, TRMT9B, TBCD, ARHGEF28, ZBTB21, CPD, TUBGCP4, RNF115, SF3A1, RYR2, PRKAA1, VEZF1, LAMB2, TIAM2, LAMA2, SORCS2, SGCZ, CDK6, XPR1, CNST, PALLD, ZFPM2, CCDC30, PRKAR2A, MAPDA, PCBP2, JPH3, PAH, GALNT9, ATP8A1, PRKCZ, CPNE5, FRMD1, CATSPERD, SH3BP4, PTPRK, RSU1, FERRY3, FNDC3A, FGGY, FNBP1, KCNQ1, MEIKIN, COLEC12, ST8SIA6, NANS, MYT1, PLXDC2, PSTPIP1, TSKS, P3H2, GAPVD1, POU6F2, HERC1, ATP13A3, GRM5, FARP2, SPTSSA, MLPH, NRROS, DCLK3, PSTK, GREM2, DOCK9, LRCH3, KCNK2, RAD54L2, PHACTR2, GLYATL1, KRTCAP2, PPP1R9A, CLECL1, ANXA7, DNM3, TMEM178B, CFAP77, PPM1E, MIMS1, SERBP1, DUSP29, SHC1, TTC28, ANKLE2, DZIP1L, MOV10L1, COBLL1, PTPRE, DPP10, IL7, CNIH3, RPS6KA5, CPAMD8, BPNT1, SLC2A13, ARHGAP22, SOX5, CPT2, C10orf90, TDRD10, KYNU, LSAMP, HIVEP2, MLH1, PCSK5, SLC35D2, ARIH2, RAB35, ZBP1, TMED3, LRBA, RSPO2, CSMD2, MAD1L1, PIGT, LTBP1, AKT3, CCDC57, RPS6KC1, RETREG3, RHOA, CSRNP3, LDB2, KRTAP9-7, SMAD2, CHD5, CNTN3, LRRC28, KCNA6, STRN, SPTLC3, SFXN1, DOCK3, LYPLA1, CELF2, CFAP54, SEZ6L, SKAP1, SHB, PI4KB, PBLD, MACROD2, RP1, IL17RA, GRIN1, NAALADL2, TTC39C, SNX1, MAPRE1, IKZF2, TMEM132C, PSMA1, STXBP3, SPIDR, RORA, RBMS3, CALN1, MR1, CNOT4, SYN3, ERVV-1, MDN1, POLR3C, ST18, CERS3, ATP9A, ATF3, ASH1L, MOG, ATP8A2, GMPS, TTC39B, NYAP2, SLC25A17, GRIP1, ANTXR2, ELMO1, KHDRBS2, FYTTD1, ZNF219, MROH1, KIAA1549L, INPP5F, OR5V1, AMN1, VPS8, EIPR1, SYNJ1, SPINT1, MYT1L, PCOLCE2, FMNL2, BAALC, TMPRSS2, HOMER2, MCM3, KCTD16, GGACT, LRRTM4, PDE5A, STK32B, TEC, ARMC9, PDE4C, LRRFIP2, HDAC9, XPO4, FAM3D, NKAIN3, ACACB, SYT1, ADAMTS17, MYLK4, RBPMS, KIF5A, SNX8, FGF14, CEP72, LRRC38, LRRIQ1, VGLL3, CDYL, CEP85L, ATPAF2, CANT1, DNAH11, RGS7, SCG3, EPHA3, FAM13A, TRAPPC10, UNC13C, ADGRL3, COL19A1, CNTN4, ZNRF1, PRPF18, ZFHX4, FREM3, ITGBL1, KLF17, KCNC2, FYN, INSC, USH2A, PRMT8, SH2D4A, KIF23, RIT2, CUL3, RANBP17, LARP4, MTSS1, DNAAF5, PLEKHA5, SLCO3A1, ZNF814, ABL2, FNDC3B, ITGA8, THBS3, STOX1, RABGEF1, PRKAR1B, SPSB4, NLRP13, RSRC1, RASGRF1, FAM149A, ITPA, CHD2, SLC71A2, DCAF5, RABGAP1L, ZNF804A, FSIP1, PXDNL, RUNX1, RPL21, RPTOR, ELMOD1, ZFAT, DLEC1, HELZ, PI4KA, ARHGAP17, LPAR1, GPNMB, IER3IP1, MOXD1, NUDC, KIRREL3, MTUS2, ABLIM1, CCDC149, GNL2, IMMP2L, PDE8B, TM9SF2, NOX4, AP3B1, KANK1, PTPRD, NUAK1, ARHGEF10, DNAI7, SNX3, UST, RIN2, LEPR, SCN3B, KLRG2, AKAP6, SVOPL, POLR2C, TLCD2, SUMO1, ARHGAP40, MMP25, RAP1GDS1, APH1B, PREP, ZNF804B, EXOC6B, MEIS1, NCOA1, SORCS1, KHNYN, ITGA9, GRAMD2B, KCNH5, COG5, KBTBD11, TESK2, ERICH1, PPARG, SMLR1, NUP133, KIF26B, APBA2, SORBS3, EEA1, TMEM132D, PSMB6, OPA3, PTPRG, ADAMTS20, CHST9, PRUNE2, PDE7B, VSTM4, BMPR1A, ATXN2, CCDC102B, FAM53A, ALKAL1, COL4A1, UGT3A2, NFATC3, BIRC3, CNTNAP5, TMEM181, CLGN, RANBP10, DCDC2, KCNU1, CTR9, AK8, LAMC1, KPNA7, ANXA4, DTNA, SPATS2L

Column: 13059_2026_4247_MOESM2_ESM.xlsx-Table_S84-Table_S84_Candidate_genes_under_long-term_balancing_selection_in_Gorilla_that_are_shared_within_species
Genes (9): GABRG3, HLA-DQA1, CNTNAP2, UNC13C, HLA-DQB1, CSMD1, PSD3, EPHA6, NELL1

Column: 13059_2026_4247_MOESM2_ESM.xlsx-Table_S85-Table_S85_Candidate_genes_under_long-term_balancing_selection_in_Pan_that_are_shared_within_species
Genes (19): CSMD1, LUZP2, TUSC3, OPCML, LYPD6B, HLA-DQB1, RAB3GAP2, ITPRID1, ACP3, CDH13, PHOSPHO2-KLHL23, HLA-DPB1, BAALC, SLC30A8, ALDH5A1, ITGA8, TMTC2, HLA-DRA, ADAM18
